Paper: PMC10344779
Gene lists read by software from the paper's tables and supplementary files (Rummagene). Names were converted to human gene symbols, whatever the organism studied; row order is not kept.

Column: 41556_2023_1162_MOESM3_ESM.xlsx-Table_2-Gene_name
Caption: differentiation from human induced pluripotent stem cells (hiPSCs) by forming embryoid bodies23 (EBs; Fig. **1**)  Supplementary Tables 1–6
Genes (125): ACTG2, ADAMTS2, ADGRA2, ALDH1L2, ARID5B, ATP1A2, BDNF, BGN, C1QTNF1, C1R, C1S, CALD1, CCDC80, CCN1, CCN2, CCN4, CD248, CDC42EP1, CDKN2B, CEMIP, CKMT1A, CLIC3, COBL, COL15A1, COL1A1, COL1A2, COL3A1, COL4A4, COL5A1, COL6A3, COL8A1, COL9A1, CPA4, CPLX2, CREB3L1, CRISPLD2, DCN, DHRS9, DLK1, DSC3, EDIL3, EFEMP1, EGFL6, EHD2, ELN, ENTPD1, EVA1A, FAP, FBLN5, FBN1, FILIP1L, FMOD, FN1, FOXD1, FRMD6, GALNT17, GALNT5, GBP1, GDF6, GLIPR1, GLP1R, GRIK2, H3C3, ICAM1, IGFBP3, IL1R1, INHBA, INMT, IRAG1, ITGA1, ITGA11, KCNE4, KCNJ16, KCNK6, KRT7, LAYN, LOX, LOXL2, LRRC17, LRRC32, LUM, MME, MMP16, MMP2, MN1, MSC, MXRA5, MYCN, MYLK, MYOF, NDST4, NIBAN1, NNMT, NT5E, OSMR, OTOG, P3H3, PAPPA, PCDH10, PDGFRB, PLXND1, PRSS23, PTX3, RGS4, RHOJ, SERPINE1, SLC22A3, SNAI2, SPARC, SPOCD1, SPSB1, ST6GALNAC5, SULT1E1, TGFBI, THBS1, THBS2, THY1, TIMP2, TNFRSF11B, TRAF5, TRIM22, TRPC4, VGLL3, WNT2, ZNF469

Column: 41556_2023_1162_MOESM3_ESM.xlsx-Table_3-Protein_Name; 41556_2023_1162_MOESM3_ESM.xlsx-Table_3-MitoCart_3_0_Protein_Atlas
Caption: differentiation from human induced pluripotent stem cells (hiPSCs) by forming embryoid bodies23 (EBs; Fig. **1**)  Supplementary Tables 1–6
Genes (29): ALDH1B1, AMT, ARG2, ATP5IF1, ATP5MF, COX4I1, COX6C, COX7A2, COX7B, COX7C, COXFA4, CPOX, FAHD1, FAM162A, MARCHF5, MICOS13, MTFP1, NDUFA7, NDUFB11, NDUFB2, NDUFC2, NDUFS5, P4HA1, PYCR1, S100A10, SFXN3, TAGLN, TMEM126A, UGP2

Column: 41556_2023_1162_MOESM16_ESM.xlsx-Figure_S4a-Figure_S4a
Genes (12): ACADL, ACADM, AGPAT1, CD36, CPT1A, DGAT1, DGAT2, GPAM, LPIN1, LPIN2, PLIN2, PLIN5
